Paper: PMC6010713
Gene lists read by software from the paper's tables and supplementary files (Rummagene). Names were converted to human gene symbols, whatever the organism studied; row order is not kept.

Column: CAM4-7-2555.nxml--Genes; CAM4-7-2555-s004.docx-3-Genes
Caption: was considered related to patient prognosis of the three‐year survival rate (Fig. S3, Table **7**)  The expression level and the relationship with prognosis of seven DEGs from patients in our hospital for medical treatmentGCGHEPACAM2ITLN1LGALS2MUC12NXPE1TIMP1
Genes (7): GCG, HEPACAM2, ITLN1, LGALS2, MUC12, NXPE1, TIMP1

Column: CAM4-7-2555-s004.docx-2-Genes
Caption: 2017. The advanced search strategy insured the comprehensiveness of the search results (see Table **S1**)  Table S1. Search strategies. Table S2. Summary of thirty‐eight datasets. Table S3. Eighty‐seven genes present sequentially expression level changes through normal colorectal mucosa‐adenoma‐carcinoma sequence. Table S4. Further prognosis validation with one‐third cases on TCGA  Click here for additional data file
Genes (82): ABCA8, ADH1C, AHCYL2, AKAP19, AKR1B10, ANKRD40CL, AQP8, BEST2, C2CD4A, CA2, CA4, CDHR5, CEACAM7, CHP2, CLCA4, CLDN8, CNTN3, CWH43, CXCL8, DHRS11, DHRS9, ENTPD5, GALNT12, GDPD3, GREM1, HEPACAM2, HRCT1, HSD11B2, HSD17B2, IL1R2, ISX, ITLN1, KRT20, LAMA1, LGALS2, LRRC19, MACC1, MALL, MEP1A, MS4A12, MT1M, MUC12, NR3C2, NR5A2, NXPE1, NXPE4, PADI2, PAQR5, PIGZ, PKIB, PLAC8, PNLIPRP2, PPBP, QPCT, REG1B, S100P, SCGB2A1, SEMA6A, SI, SLAMF7, SLC16A9, SLC1A1, SLC26A2, SLC4A4, SLC60A1, SLC6A14, SRI, STAP2, TCN1, TEX11, TIMP1, TMCC3, TMEM171, TMEM220, TNFRSF17, TRANK1, TSPAN7, TUBAL3, UGT2A3, UGT2B17, VIPR1, ZG16
